Paper: PMC3419101
Source: Rummagene, which extracts columns of genes from supplementary tables. Genes are given as human symbols even where the study used another organism, and not in the table's order.

Column: 1479-5876-10-93-S1.pdf-0-Gene_Symbol
Caption: Gene Expression Omnibus (GEO) but can be accessed through the GEO Series accession number GSE**1**  Additional file 1The up-regulated and down-regualted genes involved in the development of human NPC  Click here for file
Genes (54): COL1A2, DEPDC1B, FBN1, CCNE2, CD200, ECT2, ESCO2, ATP11C, CALD1, CHI3L1, FANCL, CEP55, COL22A1, ADA, CENPF, FIGNL1, BIRC5, ADAM23, FERMT1, COL3A1, DNA2, CCL8, NUF2, BRIP1, ADAM22, C6orf141, DMD, CSE1L, COL5A2, COL1A1, CNTNAP2, ATAD2, DTL, CCL2, ASPM, CXCL9, BCL2A1, CD163, VCAN, COL27A1, CXCL11, CCNB1, CSAG2, COL4A2, ANKRD29, NREP, COL8A1, COL15A1, CXCL10, CKS2, COL4A1, BUB1B, ANLN, ANGPT2

Column: 1479-5876-10-93-S1.pdf-1-FLJ11029
Genes (49): ITGAV, FMNL2, IFIT1, IFIT2, KLHL23, NEDD1, INHBA, MMP3, MCM8, GZMB, NDC80, KIF23, KIF14, GHR, NID1, PCLAF, INSM1, GLS, LAMB1, TMEM97, GRB10, MASTL, CENPU, NPL, NFE2L3, MELK, FZD7, MMP1, GJA1, ITGB6, LHX2, GREM1, HOXC6, IQGAP3, IFIT3, IFI44L, GALNT11, FRAS1, GAD1, FN1, KIF11, HELLS, HOXA3, GMNN, LGALS1, HMMR, MS4A4A, MMP12, MAD2L1

Column: 1479-5876-10-93-S1.pdf-2-Unnamed_0
Genes (38): PRRX1, PAICS, TMPO, ZIC2, TNFAIP6, RAD51AP1, TNFSF4, XG, PCOLCE2, PMAIP1, NUSAP1, TYMS, PTGS2, NTRK2, PBK, VRK2, NRXN1, ZNF367, SULF1, SOCS1, SYNPO2, PLAU, PLA2G7, STAR, AURKA, RSAD2, SCNN1G, ROBO1, SPP1, PAPSS2, SPARC, TOP2A, RRM2, SLC39A14, PRC1, POSTN, PSAT1, RCN1

Column: 1479-5876-10-93-S1.pdf-4-AK7
Genes (57): CALML4, ARMC3, ATP12A, ALDH1A1, MORN5, AKR1C3, CAPN14, CFAP206, ANXA1, AQP3, RSPH9, ERICH5, AGR3, BCAS1, C1orf116, BBOF1, BPIFB1, CFAP126, ALDH1A3, CCDC17, CFAP45, CAPS2, C6orf118, C19orf33, ODAD2, ALDH3B1, CAPSL, CAPS, CFAP43, AKAP14, C1orf87, ALDH3A1, CCDC181, IL33, SPMIP6, ENKUR, B3GNT7, ARHGAP18, CIMAP3, PIERCE1, CEACAM6, DNAI7, BANK1, CDH26, CIMIP1, ERICH3, CEACAM5, CDS1, RIPOR2, AHNAK2, ADGB, CFAP91, CFAP53, PLEKHS1, ARMC2, CCDC190, OSCP1

Column: 1479-5876-10-93-S1.pdf-5-CES1
Genes (51): CD55, CLU, CLIC6, TPPP3, DNAH9, CXCL1, CHL1, DUOX1, DUSP1, CHST5, DHCR24, CLDN23, ELL3, DNAJA4, CH25H, EPPK1, DNER, DNAI2, ELF3, EPAS1, CKB, CLMN, CHST9, FAM3D, DYNLRB2, EFHC1, DYNC2H1, CHST6, DHRS9, CLCA2, CLCA4, F3, DNALI1, CYP4B1, FAM3B, CCN2, DNAH5, DENND2C, DNAAF6, CR2, EFHC2, ECRG4, CRIP1, CXCL14, CLIC3, DNAH7, DUOX2, DNAAF4, EFHB, CLDN10, CNFN

Column: 1479-5876-10-93-S1.pdf-7-LOC441054
Genes (42): PROM1, MUC16, NBEA, PAX5, MLF1, MUC20, LRRC34, TTC29, NME5, LTF, PCSK5, MUC5AC, LRP11, MDH1B, MUC15, DRC3, PPL, PTPRZ1, MS4A1, MORN2, PLAC8, NQO1, MGLL, PRSS23, MS4A8, MUC13, MUC1, MSMB, MUC4, PTGR1, MSLN, PIGR, NUCB2, PACRG, MPP7, PI3, MAL, LRRC46, MNS1, PLEKHH1, NEBL, TMEM190

Column: 1479-5876-10-93-S1.pdf-8-RBM24
Genes (58): SPAG17, SCEL, SLPI, S100P, RHCG, TEKT2, S100A9, SLC2A10, SYTL2, SLC15A2, SERPINB4, SPAG6, SCGB2A1, SLC22A4, SPRR1A, ST6GALNAC1, SERPINB1, SERPINB2, SERPINB13, RRAD, TMEM45B, SORBS2, TSGA10, SLC16A5, SELENBP1, SPRR3, SDR16C5, SCGB1A1, TOX3, SAA4, SLC27A2, TJP3, SPINK5, SCNN1A, SLC44A4, TMC5, TPPP, SLC6A14, SRGAP3, SERPINB3, SPATA18, SPA17, STOML3, SAA1, S100A2, TACSTD2, TP53INP2, TEKT1, RNASE4, SERPINB11, SERPINB7, RFX2, SLC22A16, SCIN, SLC16A9, ROPN1L, RSPH4A, S100A8

Column: 1479-5876-10-93-S1.pdf-9-TSGA2
Genes (18): MAP3K19, ZMYND12, UTP14C, WDR49, CCDC80, CFAP251, ZMYND10, TSPAN1, WFDC2, DAW1, CXCL17, CFAP70, UBXN10, DMKN, DNAI4, CFAP52, TTC9, UPK1B
